Paper: PMC6684323
Source: Rummagene, which extracts columns of genes from supplementary tables. Genes are given as human symbols even where the study used another organism, and not in the table's order.

Column: NIHMS1532201-supplement-Table_S6.xlsx-LPS-Sup_Table_6C_Delta_PVE_among_PopDE_genes_LPS_PopDE_FDR_0_2
Genes (1795): SLC44A1, MERTK, KIT, STIMATE-MUSTN1, INPP5A, CERS6, NLRP2, CKAP4, SAMD10, TUBG2, DNASE2, LY9, EOGT, SLC1A2, BTF3L4, TENT5C, NXPE3, TNFRSF14, TMEM222, SEMA3C, POLR2D, KANK1, DCHS1, CHLSN, MOB1B, EMC9, CYBRD1, DYRK1A, KLRG1, OSBPL7, SAP30L, PASK, SPRED2, ARHGAP22, TMED4, TIA1, ZFYVE28, WDR83, LRRC8C, SESTD1, ARHGAP18, CREG1, PALLD, NBEA, ACLY, UBR7, VPS18, TARS3, GRSF1, CRIM1, VDR, CPNE2, SMIM19, RABGGTA, ZNF253, LDHB, NMT1, PDLIM1, TIMCC, GNAL, POLR2G, SHQ1, COMMD4, DHRS1, SPINT1, CTSK, PDCD5, GBGT1, DHX16, PLXNA1, AUTS2, GALNT3, RMDN3, SLC14A1, SNAPC1, XRN1, STAM, SMOX, CD19, NUCB2, CLCC1, RBM22, RNF213, ADAM8, DOK1, NOP16, TIGD6, GALNT10, HDHD2, POGLUT3, EHMT1, FCER2, PIGV, TMEM109, MRC2, FBXO6, COA1, EPN2, SUPT5H, TCF7L2, ATIC, RUNX2, MAP3K4, DAPK2, TPD52, SFXN4, ANKRD50, MIPEP, SLC25A35, CCDC88B, EXOSC3, GART, SELENOO, ZNF84, TTC38, ZC2HC1A, YJEFN3, PDE1B, JDP2, ARHGAP32, TYROBP, MRTO4, SKAP2, GGT1, TMEM273, ZBTB1, NFATC2, MPEG1, PTPN7, SOCS2, ITK, RAB34, ADGRE5, METTL22, RHBDF2, CA2, DCAF13, TXNRD1, DDX11, RYR1, ZDHHC23, SPAG16, TESC, ANKRD42, VPS8, SLC12A9, SAV1, TMUB2, BTN3A3, POLH, LSR, LAMC1, ZNF468, CIB1, WRAP73, IRAK4, ZNF470, SOCS4, ODF2, PSD3, PSAT1, TWNK, DGKQ, DUSP8, INPP5F, MICALL2, APOL6, TRAP1, GPR183, MIOS, TNFRSF11A, CSRNP2, MSANTD4, IRF9, RPL22, BCL9, GLB1L3, SGK1, NAP1L4, TMEM138, ODF2L, FOXP4, JPT1, TMEM168, CLMN, HACL1, P2RX1, SLC66A2, NMRAL1, GBP5, CHST2, ALKBH8, ARHGAP30, CSF1, TRAPPC6B, SCCPDH, UVSSA, JAG1, CRYBG2, MVP, MTURN, ICOSLG, KIF11, WWP1, PPP3CA, LOC400499, MADD, RPS6, ZNF439, IL18BP, RRS1, PRMT5, EEA1, PLEKHG1, SLC25A28, WDR43, RASAL3, TFAM, ZNF717, TNFSF12, INPP4B, RPIA, RNF130, USP33, SOX4, FASTKD3, THBS1, EXOC2, PSMB9, RACGAP1, RNF19A, TGFA, DOK3, MSANTD3, CLN6, ZBED3, C5AR1, PYCR1, LARS1, ASRGL1, GPR55, MAP4K5, TSEN2, PDCD6IP, PSPN, WDR83OS, TNFRSF13B, FAM111B, ZNF256, JAK2, BTN3A2, CLN5, RIPK1, APIP, TRAF4, PIP4P1, LPCAT1, TC2N, NAT14, SYNGR3, SKA2, HLA-E, TGM2, NUFIP1, CTBP1, FBF1, WDR12, IDH2, MIDN, MARS2, ABCC4, OGFOD3, B3GNT5, HBB, ATP6V1E2, VPS45, MAML3, HDAC2, STAT1, EPHB4, PUM3, RFFL, OPTN, CA11, CHURC1, PLAAT4, RAB11FIP4, PTPRN2, ARAP2, PCSK7, PSMB8, PHF14, RDH13, CDC14B, MCOLN2, ANXA4, MAPRE2, CAMTA2, CLIP1, ADAMTS6, PTGS1, LRP6, NFKBID, PPIA, RPS6KB2, SIGLEC14, PRCP, ASB2, CLIC3, CGAS, CEP83, TMCO4, FBXO10, CD180, TULP4, COL4A4, ZEB2, HOMER1, NMNAT3, PPP2R2D, ALKBH4, ARHGAP25, ITGA6, ALOX15B, ADGRG5, ACTB, WDR55, GALM, PPP2R5A, DRG2, MPZL1, SORT1, METTL25B, PARP8, FSTL3, FBXO7, PPP2R5B, VSIG10L, RMC1, MMAB, EEF1B2, TMEM107, BMAL2, FSCN1, PCOLCE, TMEM44, RNF38, SHC1, CXXC5, IER5L, IFNLR1, ITPRIPL1, ARHGAP27, ANKRD55, AKNA, C6orf47, APOBR, SPOPL, ZNF385A, AHR, CAT, IQSEC1, SIDT1, CEP128, CDHR1, HS1BP3, P2RX4, SHF, RAPGEFL1, CNR2, GSDMD, CYB561D2, VPS13C, MRPL10, ZMYM4, LPL, MGME1, B3GALT2, REC8, CTSC, CLDN15, SPSB2, RANGAP1, NQO1, LMO2, PPP1R21, ERMP1, NAV1, EPOR, RABL3, ZNF853, LRPPRC, EEPD1, VAC14, NFE2L2, CD36, TM2D2, MTF2, CCDC6, MAN1B1, RUBCNL, GRAMD1C, PABPC1L, CCT8, NUDT22, PTP4A2, XAB2, NFKB1, NUP93, CD2, ARHGAP11A, ZDHHC21, MED29, POLM, TMEM218, PIH1D1, RFX2, NOC4L, RPL9, LPAR5, CTNND1, EMILIN2, RAB3IP, ENOSF1, SLCO3A1, ARB2A, DBNL, POLR3GL, NME1, C1orf162, RBM15, YEATS4, TEC, AP2B1, FLT3LG, LYRM4, SHISA5, ADAMTS10, MAP4K1, CEP68, TADA2B, METRNL, SNX29, ZMYM5, PHPT1, BCL11A, ACAP3, TPGS2, GPSM2, ADORA2B, TMEM14C, TBC1D8, SLC25A42, NOLC1, SLC7A11, TMEM175, EXOG, TRIM47, APOL2, COQ8B, FCRL2, TERF1, SPOUT1, TCEA3, LYL1, RASAL1, ABI3, MARCKSL1, NFKBIA, IRS2, PDK4, NUDT13, NUAK2, IMMP2L, ZBED5, FBXO44, ZNF814, G0S2, PCYT1A, LYPLA1, GALNT2, TBC1D10B, HLA-C, HMG20B, DAPP1, GANC, DDX24, MINDY3, BAK1, PKN1, GNG7, CHRNA6, SUMF1, TOR3A, UXS1, SDHAF3, GBP4, HSD17B1, GSTP1, RASSF2, SKIC2, NUP155, G3BP1, HLA-DRB5, GEN1, CRCP, ALDH1B1, FGFBP2, LANCL2, SMAP1, RPL13, COG7, UST, TRMT11, GBP1, GNLY, RAB11FIP5, IVD, CYTH3, CD300LB, MMD, KLHL18, APOBEC3D, CAPG, DPYD, DERL1, MRPL15, GBP3, EVA1C, NAA50, RAB29, JPT2, PHLDB2, FPGT, ANKEF1, AQP9, PPM1L, DCAF6, GPA33, NABP2, USF1, MYBL1, NETO2, PTPRO, TXNDC11, GNAQ, FAM229A, TERF2IP, TIPARP, DTWD1, RNF4, HDGFL3, SPDL1, C1GALT1, DDX51, OSBPL2, GRAP2, ZNF563, LSP1, DNTTIP2, TTC24, SDK2, CLASRP, CD8A, ABCC3, GNAI2, THNSL1, FDXR, LHPP, HMBS, B3GAT1, GUK1, TBC1D13, FLRT2, LGALS8, ACVR2A, USP28, EHMT2, NRDC, TBC1D20, RNF166, OSBPL11, ID3, SNX27, NCBP3, ADD1, KLRF1, SLAMF6, EPB41L2, CCR7, CKAP2, CCL8, SLC7A1, TAP1, MGAT5B, ST6GAL1, HLA-DPB1, PPP1R26, CR2, CTSO, TCL1A, ABHD16A, ATG12, TENT5A, RRP15, ELOF1, CDR2, PLEKHF1, KIF1C, HLA-DOA, NAB1, SMIM7, MAST3, SELL, DOP1A, PKP4, ZNF775, CYREN, NEMP1, FAM169A, GOLM1, FGD6, VGLL4, PRR5L, FCHSD1, PTPN18, MYO6, MAN2B2, CAPN1, PHTF2, CD160, NEO1, IRF1, RHOB, TMEM179B, HS3ST1, CD86, NARS2, ZHX2, PTK7, SIPA1, CERS4, HIC1, PARVG, SERPINF1, WWC2, PAF1, TRPV3, PRMT2IP, CD70, MAP4K3, SLC43A1, MAP3K12, RXYLT1, CREM, FOXP1, GNL3, TMEM80, GGA2, ALKBH2, C8orf82, LCAT, IRAK1BP1, POGLUT1, YBX3, POFUT3, SINHCAF, CHTF18, OGFRL1, TFEC, DNAJC1, CD79A, DOCK2, PTPN1, BTBD3, NT5E, RAB27A, GM2A, TVP23A, RUNX1, SYNPO, PPP1R16B, GNB1L, ZNF28, AMDHD2, TBCD, MTA2, ADRB2, GLIPR1, RNF175, GPT2, TRUB1, SLC51A, CDC42BPB, SASH1, ENTPD1, TRIB2, NAXD, PAWR, SLC11A1, NIBAN3, CARNS1, HPGD, LYSMD1, ACBD5, NOP14, HSDL2, BZW2, SDHA, METAP1D, TOGARAM2, TXK, FABP5, TOMM5, NLRC5, VPS54, SYTL3, TBKBP1, IFT140, TRIM11, VPS26B, LARP4B, NUMBL, AP4S1, NBEAL2, CBR1, HOMER2, SIRT7, CTTNBP2NL, CSTA, TGFBR2, PTGR1, ZFYVE1, APEH, TBC1D30, BTN2A2, SAMD3, PTGER4, CD200, GALK2, UBE2Z, RIOK3, RFX3, PRSS23, SUDS3, NT5DC2, PYCARD, HPS3, TRERF1, HRH1, DHTKD1, LRRC23, POLDIP3, PUSL1, CARD11, PTDSS2, EXOC4, TAGLN, LAX1, TATDN3, GFM1, ZNF34, PHKB, BST2, KAT2B, MGLL, ZDHHC16, SHKBP1, NID1, APMAP, TRIM26, TKFC, SERPINB6, MOB2, CD300A, CC2D1A, IL24, GINS3, SETX, C3, TESK2, ZNF589, TOPBP1, CLPTM1L, SLC10A7, VAT1, OXNAD1, ZNF649, KLF11, TEPSIN, TSTD1, TLR6, ARL4C, TIMP2, P3H3, TSC22D4, H3-3A, DHDDS, SEPHS2, CD83, CNR1, SLC38A12, TCIRG1, HIPK2, FXN, TRIM46, HLA-F, ZNF44, MACROH2A2, PLCB1, ASNSD1, CCT2, AGFG2, LDLRAD4, TMEM123, CMTR2, CREB3L2, GATA2, SLC26A6, THOP1, ARMC9, PMVK, ANAPC4, BASP1, NNT, ITCH, DGLUCY, GNPDA1, OLR1, CNOT9, C1orf21, IL6R, CDCA7, MIA3, JAKMIP1, SH2B3, FASTKD2, TOP1MT, SH2D2A, TCF3, FAM219A, MIB2, NEXN, HLA-DPA1, BRAT1, GFI1, CCNF, UHRF2, SLC37A3, KATNIP, SRD5A3, TSEN15, ZNF22, PLEKHA2, CACUL1, SHTN1, LAPTM5, MFHAS1, ATXN10, CXCL3, BEND4, IPO11, GLB1L2, MYO1F, MGAT3, MAPK11, LRRC47, GABARAPL1, METTL21A, NTNG2, LRRC56, SAP30, DUSP4, TLR3, C1QBP, EFHD2, TMA16, CCNA2, ATF6B, NR4A3, CYP2S1, RPL29, ADO, ZNF154, CNPPD1, COTL1, ZNF566, BANK1, C3orf18, AKR1C3, ZFP36L1, CEP72, PARP15, WDR37, IL12RB2, ZNF613, TSPYL5, APBB1IP, CPEB2, ZNF80, MAFF, PDGFD, CENPK, ESR2, TCF4, MAF, EPB41L3, PPP2R2B, ZSWIM4, SNX20, TSPAN4, CLCN2, SLC25A1, LARGE1, LARGE2, GALNT6, TAF5, CCDC159, IGHMBP2, ZNF354C, PYHIN1, SLFN13, BMI1, SIDT2, PDE5A, RINL, RUNX3, DCLRE1C, CSTPP1, WDR41, SLC71A2, STX8, PURA, NFIX, HPS1, ANP32E, THEM4, CREBZF, ZMYND15, GCSAM, P2RY6, IRAG2, BMP2K, PARP3, GEMIN5, CNDP2, RIOX2, ACSL6, H1-0, ST3GAL5, GSR, PCSK5, PPP6R1, ACAP1, ZBTB32, GPX1, PRC1, PIK3R1, UBA7, MARK4, USP48, ZNF518B, SLC1A7, SCD5, LAMA5, TRIM69, SPRED1, INPP5D, ACSM3, SAMD12, CATSPER2, CARD8, HMBOX1, UTP25, TTF1, IQGAP2, ACTA2, ZNF485, DUS2, NDE1, EML6, SEH1L, BORCS5, ZNF496, ZNF300, BTN3A1, EPHB6, THRA, FZD6, WARS1, ADAM23, RPL5, SNX2, NIPAL3, CD9, PFN2, CDKN2D, RNASEH2A, PTK2, RABEP2, LMNTD2, PTPN22, ALKBH6, MFSD12, FANCL, PATL2, FUT8, TRIM16, FARSB, MAP2K2, PC, PTGR3, WNT7A, FANCG, MEX3B, VASH1, ADGRG1, FCRLA, GZMB, RETREG2, FBXO2, CDK5R1, RHOBTB2, MAST2, IL7, RNF25, VCAN, ST8SIA6, DNPH1, PCBP4, MAMDC4, ZBTB10, IFNGR1, INO80E, KIF20B, CBLL1, ADHFE1, ADD2, TFEB, DDX21, SVIL, STIM2, KIF22, CASP1, VPS33B, LAG3, HFE, HDAC10, SCIMP, IFRD2, CALCOCO2, PROCA1, GNPDA2, ZBTB49, DOCK10, FBXL19, YPEL3, TOMM34, LEMD2, DTD2, KLHDC7B, CCL22, RIC8A, COL5A3, AFMID, EBPL, ZNF101, PSMD9, ATG9B, DPH6, ADD3, IFT27, MTERF4, PIGL, NHP2, MGAT5, SOS1, HSPA14, NUDT4, CACNA1A, TSHZ1, DYRK1B, NIFK, BAIAP2, VPS33A, IL12RB1, ZFP28, PHACTR1, IL17RB, DST, RASGRP1, PCDH12, EXT2, PAK1IP1, RPS3A, KIF21A, IKBKB, SLC22A23, IGFLR1, TFPT, SIPA1L2, EOMES, DOK2, HECTD3, ZNF607, SUCO, PROCR, CLINT1, MICA, DNAAF5, TFR2, UCP3, FBXW4, SEMA4B, PYGL, RGS2, LPAR1, DESI1, SPTBN5, LIMD1, EI24, SLC40A1, HOXB4, POLR3H, MFSD11, RGMB, CCL28, TIAM2, NLN, TCF25, CD55, MXD4, NADSYN1, DOCK7, FCSK, FAM43A, CXCL5, ADAMTS7, FYN, TMEM237, ARHGAP10, FCAR, CSF2RB, ORMDL1, JAM3, HIRA, CEP104, SETBP1, NXF1, ZNF74, ABHD17A, SLC20A2, PDZD8, ITGB5, NSMCE3, CHMP3, PLK4, PDE8A, KCTD15, CADM1, GJB2, UPB1, LAMP3, MICB, INTS7, QPCT, CLEC7A, CCDC146, EPM2A, ZBTB38, ANKRD13A, DNAJC6, F2RL1, SDC2, ZCCHC7, SLC25A23, NKG7, GTPBP1, RASSF1, MED25, MAPK13, TUBB, WWP2, CD84, C4orf46, ZNF296, RAP2B, WEE1, WDCP, KIF13A, DTHD1, EXOSC10, BLK, PPM1N, VILL, TAPBPL, PHLDA1, TRIM4, USP44, LST1, PAFAH1B1, APLP2, TBC1D19, CNNM4, NR4A2, HDAC4, SIRT5, NAPG, UNC45A, TARS2, SPHK2, FBN1, STMP1, IQCE, WDR75, TSHZ3, CAPN2, ESS2, CD14, TRABD, ATP1A3, FLYWCH1, SLC5A6, UQCC2, PIGN, VRK3, MET, FKBP1A, MCTP2, DMPK, PRKAR1B, CXCR6, FGD4, PROK2, TBX19, IRAK2, ZFPL1, DNAJC3, PIP4K2A, SAMD4A, STXBP1, NPEPL1, PTK2B, PANK2, B3GALT4, ADI1, PID1, GIPR, MZT2B, CCDC88A, TTYH3, STARD4, ANKIB1, CBLB, ASPHD2, NPDC1, ZNF844, WASHC5, NAIF1, SERINC3, TSEN54, ATG4D, FXYD7, TXLNB, ATP6V1A, ZNF354B, NLRP3, WIPF1, MCM2, MIDEAS, EXOC8, PLEKHJ1, NPM3, LGMN, FCRL6, SDC3, MRPS35, PRDX1, FCGR2B, SLC15A2, VCPIP1, GBP2, EXD2, ZNF606, RUBCN, ZFHX3, ZFP69B, SUGP1, ACKR3, ECT2, ZNF653, F2R, USB1, TAPBP, CPNE5, KIF19, ZSCAN18, IL1R1, PLAGL1, NET1, KCTD17, HCFC2, CETP, DPEP2, UMPS, ARAP3, TTC27, CNOT12, GRK5, GCFC2, GGH, ALDH2, STX10, TMEM140, NDC80, ZNF577, LATS2, FZR1, CDC42, ATP10D, GFPT2, MR1, EPS15, SRPK2, LTK, ITGB8, SLFN11, TRIM41, CBX8, DNAJC13, PIK3R3, CLEC2D, SSBP2, SLC37A2, MAN2A1, CINP, ADH5, CASP7, TFB2M, ALDH5A1, PLXDC2, RSBN1L, LYST, CRYZ, PPA1, DCAF11, METTL13, PTPN6, ERAP2, TPM4, B3GALT6, THOC3, TJP2, NREP, LMBR1, GTF2F1, TNFRSF18, FOXO3, STK24, PARP12, DOCK8, HGSNAT, SIRT2, NDUFA12, GGA3, RASSF7, XPNPEP1, SOCS6, TFB1M, SCLT1, AUH, SLC7A8, SYT11, ATAD2, RFX5, GPR162, CDC16, CMTR1, FARP2, TANGO2, RETSAT, STMN1, SP4, PSTPIP1, NIPSNAP2, PSMB10, AP1AR, LIG1, BORCS7, HLA-DOB, ADCY9, GPATCH1, ZBP1, RPS24, ALDH18A1, CLSTN1, TOX, LILRA6, PRF1, EZR, ADCK2, FHIT, MTAP, SDR42E1, ZNF562, CMIP, SMAGP, GCLC, EIF4E3, SBF2, FAM111A, DENND5B, LIMK1, STAG3, UBR2, COLQ, CCDC154, SESN1, SLC8A1, ZBTB46, CELSR1, PEBP1, SETD7, AFAP1L2, BCL7A, FGL2, ZFP90, NIT1, CENPT, A4GALT, CEP250, SNRNP25, DYNC2I2, GAS2L1, QPCTL, SERTAD3, HK3, SMIM8, MRAS, ABCB6, ADSL, KIAA0753, LY75, FBP1, OGDH, TRDMT1, ABCF3, ACTN4, DENND1B, IPO5, MMP7, PPP2R5E, INPP1, TCTN1, POU6F1, GDAP1, MNDA, ZNF821, TEP1, H2BC21, NDUFB9, BTBD19, WDR7, RCL1, FAM53B, NAF1, TOR2A, AMD1, BLM, NECAP1, NOG, DNMBP, APOL3, GIPC3, IL21R, MAP1B, URB1, CDK14, NOD2, MLKL, CXCL16, FADS3, AP1S3, PARP10, CYBC1, SFXN1, DLD, PTER, PITPNM2, RNASE6, FCGR2C, GBF1, RHD, SERPING1, TMEM163, GADD45A, TFAP4, NAA35, SLC2A8, UBE2E2, CASC3, DNAJC17, SMAD1, PIBF1, MIX23, ORC3, EREG, SP140, FEZ1, RPP40, STAMBPL1, CLNS1A, PPP1R13L, DIAPH1, ZIK1, TLR10, FAH, PAOX, USP12, LRRC37A, RDH11, ANGPTL6, CCT4, CARM1, ZNF83, RHOT1, TSPAN13, RABL6, TERF2, SCFD2, TRNT1, CALHM2, VNN2, RNASEL, SH3RF3, TMEM156, POP7, SELENON, KLHL29, STAMBP, MFGE8, STAT5B, HS3ST3B1, CHD1L, ARPC5L, CYB5A, SUSD1, DCTN3, LAPTM4B, GPAT3, TATDN1, ZNF554, FEM1C, LRIG1, TFCP2, RFNG, PDGFRB, OAF, PLAU, TTLL3, BIRC3, UCP2, RAB27B, GSTM4, FH, SIK1, SQLE, SPIB, KIAA1671, LILRB1, AMN1, INSR, FCRL3, NUDT12, PFAS, CARD9, VPS37B, FGD2, SLA, ZNF793, TSPAN17, LIMS2, LAD1, CD79B, SERPINB8, THEMIS, CACNB1, PRX, CDK10, ATP9A, KLC1, PMP22, GDE1, CATSPERB, ABHD4, CLK3, MYO1E, PPM1K, CCDC32, SLC25A29, TMBIM1, MYO15B, CHST12, ANKS6, CIZ1, ZBTB7B, SPECC1, CYP2D6, SSBP4, MATK, SLC16A10, SIAH1, SLFN12L, CEBPD, PLXNB2, TRPS1, COQ3, IRF3, STAT2, ETFB, GDPD5, STX16, CUZD1, TTYH2, ZC3H3, ZKSCAN2, DPYSL3, PARP9, WDFY1, CABLES2, NEK4, YES1, CTBP2, RTCA, ZFP37, MS4A1, TRIM38, TIMP3, GZMH, PGS1, KATNB1, ARHGAP33, PPBP, AGMAT, UTP18, SIRPA, PDGFC, LIMS1, BORCS6, EPB41L4A, HEXIM1, TKT, SLC22A5, ZNF683, SMARCAL1, ITGAL, SLC1A5, TRPV2, ALOX5, CLEC17A, RDH10, TSHZ2, MBOAT1, PARP14, TIFA, PAPLN, CHMP4A, SFT2D2, ZNF486, GEMIN6, SNAP47, CENPH, MSH2, DHCR7, TCTN2, CXCL8, RGS3, TRAF3IP2, NCAPH2, IL6ST, ME1, MATCAP1, ARHGAP24, BLOC1S1, CHEK2, AURKA, MCRIP2, STX3, KRABD5, USP42, PDE9A, SLC16A1, TAMALIN, ULK2, TPRG1, XAF1, MGST1, TMEM86B, PAQR4, NEMP2, SERPINI1, TTC31, ERP29, RNF149, NACC2, PAX8, BTN2A1, CHRNB1, MTG2, ARF6, UBE3D, HSD17B12, UVRAG, SIPA1L1, RFLNB, CD2BP2, PTGFRN, FBXW7, GAB1, ZNF335, SART3, ANO10, RBM6, GSTM1, E2F6, A2M, HNRNPUL2, TSC22D1, RPL7L1, AKR1B1, HLA-A, SMARCD2, TSPAN3, KLHDC4, OGFR, EIF4G3, AKR1C1, PTMS, PDLIM7, ZNF77, TBX21, YWHAH, OAZ2, FAM78A, HEG1, MRPL3, VTI1A, VAV3, WSB1, TAF8, UTP4, CCDC157, ACTMAP, RTF1, STARD5, NRIP1, PMM1, ZFP1, CCDC152, GPR157, MAP3K10, FBXO25, TFPI, ALDH3A2, POLR1B, FHIP2A, ELMO3, CCDC30, PRKRIP1, TMEM79, GPR141, ATP6V0D1, HERPUD2, ACSF2, DGKE, HOXB3, MBD1, TEX10, CST7, FAS, L3MBTL2, ZNF239, TBCEL, CXXC1, IL4R, IFI27L1, WDR3, DLGAP4, PDCD7, ECSIT, NOTCH3, SLC12A8, P4HTM, SCAMP2, SENP5
